Paper: PMC8341910
Source: Rummagene, which extracts columns of genes from supplementary tables. Genes are given as human symbols even where the study used another organism, and not in the table's order.

Column: CB-001-D0CB00033G.nxml--Family
Caption: placed cysteine and within these, higher affinity is observed towards BMX, BTK and TEC (**Table 4**)  Kinase selectivity of JS25 over 36 BMX-related kinases in the KINOMEscan™ platform. The results for primary screen binding interactions at 1 μM concentration are reported as % DMSO controlFYN80100STK11PAK1AXL92
Genes (12): PIK3CB PIK3CD TEC ITK TXK ERBB2 BTK PIK3CG ERBB3 ERBB4 PTK2 EGFR

Column: CB-001-D0CB00033G.nxml--Ctrl
Genes (10): AKT2 SRC LYN YES1 BLK HCK FGR PDPK1 MERTK AKT3
